Paper: PMC6431924
Source: Rummagene, which extracts columns of genes from supplementary tables. Genes are given as human symbols even where the study used another organism, and not in the table's order.

Column: polymers-09-00231.nxml--No
Caption: S2 in the Supporting Information. The detailed information was summarized in Scheme 1 and **Table 1**  Characterization of P(C2NVP-co-NVP) copolymers (C1–C6)C1C2C3C4C5C6
Genes (5): C6, C4A, C2, C3, C5
